Gene lists read by software from the paper's tables and supplementary files (Rummagene). Names were converted to human gene symbols, whatever the organism studied; row order is not kept.

Genes (2298): A2M, AARD, AARS1, ABCA8, ABCC3, ABHD2, ABI3BP, ABRACL, ACADSB, ACADVL, ACAP1, ACHE, ACKR1, ACOX3, ACP1, ACP5, ACSL1, ACSL3, ACSL6, ACTA1, ACTA2, ACTB, ACTG1, ACTG2, ACTN1, ACTN2, ACTN3, ACTN4, ACTR3, ACTR3B, ADA2, ADAM12, ADAM19, ADAM9, ADAMTS1, ADAMTS16, ADAMTS2, ADAMTS4, ADAMTS5, ADAMTS9, ADAR, ADCYAP1, ADGRE5, ADGRF1, ADGRG1, ADH1B, ADIPOQ, ADIPOR2, ADIRF, ADORA1, ADRA1B, ADRA2A, AEBP1, AFF3, AGAP1, AGPAT2, AGR2, AGR3, AGRN, AGTR1, AHCY, AHNAK, AIF1L, AIM2, AK1, AK5, AKAP1, AKAP12, AKAP6, AKNA, AKR1A1, AKT3, ALB, ALCAM, ALDH18A1, ALDH1A3, ALDH3B2, ALDH7A1, ALDH9A1, ALKAL2, ALYREF, AMD1, AMIGO2, AMPD1, ANAPC11, ANGPTL2, ANGPTL4, ANK1, ANK2, ANK3, ANKRD1, ANKRD2, ANKRD44, ANO1, ANO9, ANP32B, ANP32E, ANPEP, ANTXR1, ANXA1, ANXA2, ANXA3, ANXA8L1, AP2M1, AP2S1, APBB1IP, APH1A, APOC1, APOD, APOE, APP, APRT, AQP1, AQP3, AQP5, AQP9, AREG, ARF1, ARF3, ARFIP2, ARGLU1, ARHGAP15, ARHGAP26, ARHGAP4, ARHGAP40, ARHGAP45, ARHGAP8, ARHGAP9, ARHGDIB, ARHGEF1, ARHGEF2, ARHGEF5, ARK2C, ARL1, ARL4A, ARL4C, ARL6IP1, ARLN, ARNT2, ARPC1A, ARPC1B, ARPC2, ARPC4, ARPC5, ARRB1, ARRDC3, ART3, ARVCF, ASAH1, ASPN, ASPNAT, ASS1, ATF3, ATIC, ATL2, ATN1, ATOSA, ATP13A4, ATP13A5, ATP1A1, ATP1A2, ATP1B1, ATP1B3, ATP2A1, ATP2A3, ATP2B2, ATP5F1A, ATP5F1B, ATP5F1E, ATP5MC2, ATP5MC3, ATP5MF, ATP6AP1, ATP6V0A4, ATP6V1B2, ATP6V1F, ATRNL1, AURKAIP1, AUTS2, AZGP1, B2M, B3GALT5, B4GALT1, BACE2, BAG2, BAG3, BAMBI, BANF1, BANK1, BARX2, BASP1, BBLN, BBOX1, BCAM, BCAN, BCAP31, BCAS4, BCL11A, BCL11B, BCL2, BCL2A1, BCL3, BCL9L, BEX3, BGN, BHLHE40, BHLHE41, BICDL1, BICDL2, BIN1, BIRC3, BLK, BMPR1B, BOP1, BRI3, BRK1, BSG, BSPRY, BST2, BTBD2, BTG1, BTG2, C11orf96, C16orf54, C17orf58, C1QA, C1QB, C1QC, C1QL4, C1QTNF1, C1QTNF6, C1R, C1S, C1orf115, C1orf122, C1orf21, C2CD4B, C2orf72, C3, C4B, C5orf46, C6orf141, C7, C8orf76, CA12, CA2, CA3, CACNG4, CADM3, CALD1, CALM1, CALM2, CALM3, CALML5, CALR, CALU, CAMSAP3, CAPG, CAPNS1, CARD11, CARMIL2, CASQ1, CASZ1, CAV1, CAVIN1, CAVIN2, CBLC, CBS, CBX4, CCDC12, CCDC14, CCDC3, CCDC69, CCDC8, CCDC80, CCDC88B, CCDC9B, CCL13, CCL14, CCL18, CCL19, CCL2, CCL20, CCL21, CCL22, CCL28, CCL3, CCL4, CCL5, CCL8, CCN1, CCN2, CCN3, CCN4, CCN5, CCND1, CCNG2, CCNI, CCNL2, CCR4, CCR7, CCSER1, CCT3, CCT5, CD14, CD151, CD163, CD164, CD19, CD22, CD24, CD248, CD27, CD28, CD34, CD36, CD37, CD3D, CD3E, CD3G, CD4, CD40, CD40LG, CD44, CD46, CD5, CD52, CD53, CD59, CD6, CD63, CD68, CD69, CD7, CD74, CD79A, CD79B, CD81, CD82, CD83, CD9, CD96, CD99, CDC123, CDC20, CDC25B, CDC42BPG, CDC42EP1, CDC42EP4, CDC42EP5, CDC42SE2, CDH1, CDH11, CDH19, CDH3, CDK18, CDK2AP1, CDKN1A, CDKN2A, CDT1, CEBPB, CEBPD, CELSR1, CELSR2, CENPF, CENPX, CERCAM, CFB, CFD, CFH, CFL1, CFL2, CFLAR, CGN, CGNL1, CGREF1, CHCHD1, CHCHD10, CHI3L1, CHI3L2, CHIT1, CHMP4C, CHPF, CHPT1, CHRDL1, CHST11, CIDEC, CIITA, CILP, CILP2, CIRBP, CISD3, CITED1, CITED2, CITED4, CKAP4, CKS1B, CKS2, CLCNKA, CLDN1, CLDN11, CLDN3, CLDN4, CLDN5, CLDN7, CLDN8, CLEC10A, CLEC11A, CLEC2D, CLEC3B, CLEC4C, CLIC1, CLPSL1, CLPTM1L, CLSTN2, CLTB, CLU, CMPK1, CMPK2, CMYA5, CNBP, CNDP2, CNN1, CNN2, CNN3, COBL, COL11A1, COL11A2, COL12A1, COL14A1, COL15A1, COL16A1, COL17A1, COL1A1, COL1A2, COL27A1, COL3A1, COL4A1, COL4A2, COL4A5, COL5A1, COL5A2, COL6A1, COL6A2, COL6A3, COL7A1, COL8A1, COL8A2, COL9A2, COMMD3, COMMD6, COMP, COMT, COPA, COPG1, COPS7B, COPS9, COPZ1, CORO1A, CORO6, COTL1, COX4I1, COX5B, COX6A1, COX6C, COX7A1, COX7C, COXFA4, COXFA4L3, CP, CPE, CPEB2, CPM, CPNE5, CPSF1, CPXM1, CR2, CRABP1, CRABP2, CRACR2A, CRACR2B, CREB3L1, CREB3L2, CREBZF, CRELD2, CRIM1, CRIP1, CRISPLD2, CRLF3, CRYAB, CRYBG1, CSE1L, CSF1R, CSF2RB, CSF3, CSK, CSNK1A1, CSPG4, CSRP1, CST3, CSTB, CSTF3, CTHRC1, CTLA4, CTNNB1, CTNND1, CTSB, CTSC, CTSD, CTSH, CTSK, CTSL, CTSS, CTSZ, CTXN1, CUEDC1, CX3CL1, CXCL10, CXCL11, CXCL12, CXCL13, CXCL14, CXCL16, CXCL2, CXCL3, CXCL5, CXCL8, CXCL9, CXCR3, CXCR4, CYB5R1, CYBA, CYBB, CYC1, CYCS, CYFIP2, CYP1B1, CYP24A1, CYP27A1, CYP4F22, CYP4X1, CYTIP, DAB2, DAG1, DAPK1, DAPP1, DBI, DBNDD1, DCDC2, DCHS2, DCN, DCXR, DDIT4, DDN, DDR1, DDRGK1, DDT, DDX17, DDX39B, DDX3X, DDX5, DEDD2, DEF6, DEGS2, DEK, DENND10, DENND1B, DENND1C, DENND2B, DENND2D, DENND3, DENR, DEPP1, DERL3, DES, DGKA, DHCR24, DHCR7, DHRS2, DHX32, DIDO1, DISC1, DKK3, DLG5, DLK1, DMAC1, DMD, DMKN, DNAJA1, DNAJA4, DNAJC1, DNAJC10, DNASE1L3, DOCK2, DOCK8, DONSON, DPT, DPYSL2, DPYSL3, DSC2, DSC3, DSG2, DSP, DST, DTNA, DTNB, DUS1L, DUSP1, DUSP2, DUSP4, DUSP5, DUSP6, DUSP9, DUT, ECE1, ECHDC2, ECHS1, ECI1, ECM1, ECSCR, EDIL3, EDN1, EEF1A2, EEF1B2, EEF1G, EEF2, EEIG1, EFEMP1, EFHD1, EFNA1, EFNB2, EGF, EGFL7, EGR1, EGR2, EGR3, EHD2, EHF, EIF1, EIF3A, EIF3B, EIF3D, EIF3E, EIF3L, EIF3M, EIF4A1, EIF4B, EIF4EBP1, EIF4G1, EIF4H, ELAPOR1, ELF3, ELF5, ELL2, ELN, ELOVL5, ELP2, EMILIN1, EMP1, EN1, ENAH, ENC1, ENG, ENO1, ENO3, ENPP1, ENPP2, ENTPD2, ENTPD6, ENTREP1, EPAS1, EPB41L4B, EPCAM, EPHB3, EPPK1, EPS8L1, EPS8L2, EPSTI1, ERBB2, ERBB3, ERGIC3, ERN1, ERP27, ERRFI1, ERV3-1, ESR1, ESRP1, ESRP2, ETFB, ETS1, ETV3, ETV5, ETV6, EVL, EVPL, EXOC3L4, EXT1, EXTL1, EZH2, EZR, F11R, F13A1, F3, F5, FA2H, FABP4, FABP7, FADS2, FAM107B, FAM111B, FAM20A, FAM3B, FAM78B, FAM81A, FANCA, FAP, FARP1, FASN, FAT2, FBL, FBLIM1, FBLN1, FBLN2, FBLN5, FBN1, FBP1, FBXO32, FBXW7, FCER1G, FCGBP, FCGR3A, FCGRT, FCMR, FCRL1, FCRL5, FCRLB, FDCSP, FGD2, FGFR2, FGL2, FHL1, FHL3, FHL5, FILIP1L, FJX1, FKBP10, FKBP1A, FKBP1C, FKBP4, FKBP5, FLNA, FLNB, FLNC, FLOT1, FLOT2, FLT4, FMO2, FMOD, FN1, FNDC1, FNDC5, FOLH1, FOLR1, FOLR2, FOS, FOSB, FOXA1, FOXC2, FOXI1, FOXO3, FOXP4, FPR3, FRMD6, FRZB, FSCN1, FSIP1, FST, FSTL1, FSTL3, FTH1, FTL, FUS, FXYD1, FXYD3, FXYD5, FYB1, FZD1, FZD7, FZD9, G0S2, G3BP2, GAA, GABARAP, GABRP, GADD45B, GALNT3, GALNT6, GAMT, GAPT, GAS1, GASK1B, GATA3, GATD1, GBP1, GBP4, GBP5, GCNT2, GDF15, GEM, GFRA1, GGTLC3, GIMAP4, GINS1, GJA1, GLI3, GLS, GLUL, GLYATL2, GM2A, GMFG, GMIP, GMNN, GNA13, GNB1, GNB2, GNG7, GNLY, GOLGA3, GOLGA8A, GOLGA8B, GOLGA8K, GOLPH3, GPAA1, GPATCH2, GPC1, GPC3, GPD1, GPI, GPM6B, GPNMB, GPR132, GPR171, GPR183, GPRC5A, GPRC5B, GPRC5C, GPSM3, GPT2, GPX3, GPX4, GRB7, GREB1, GREM1, GRHL1, GRHL2, GRINA, GRK2, GRN, GRPR, GSE1, GSN, GSTP1, GTF2I, GTF3C5, GTF3C6, GUCY1A1, GXYLT2, GZMB, H1-0, H1-1, H1-10, H1-2, H1-3, H1-4, H1-5, H2AC11, H2AC12, H2AC13, H2AC6, H2AC8, H2AJ, H2AZ1, H2BC15, H2BC21, H2BC3, H2BC9, H3-3B, H3C10, H3C11, H3C8, H4C2, H4C3, H4C5, H4C9, HADH, HAND2, HAPLN3, HAS1, HAS2, HAS3, HBA1, HBA2, HBB, HBD, HCAR1, HCFC1R1, HCLS1, HDGF, HELZ2, HERC5, HERC6, HERPUD1, HES1, HES4, HEY2, HEYL, HID1, HIF1A, HIGD2A, HILPDA, HINT1, HK2, HMCN1, HMCN2, HMGA1, HMGB2, HMGN1, HNRNPA2B1, HNRNPA3, HNRNPAB, HNRNPC, HNRNPDL, HNRNPM, HNRNPUL1, HOMER2, HOMER3, HOOK1, HORMAD1, HPGD, HRC, HS3ST2, HS3ST4, HSF1, HSP90AA1, HSP90AB1, HSPA1A, HSPA1B, HSPA5, HSPA8, HSPB1, HSPB2, HSPB6, HSPB7, HSPB8, HSPD1, HSPE1, HSPG2, HTRA1, HTRA3, HVCN1, HYI, ICAM1, ICAM3, ID3, ID4, IDH2, IDH3G, IDO1, IER2, IER3, IER5L, IFFO2, IFI27, IFI30, IFI44, IFI44L, IFI6, IFIH1, IFIT1, IFIT2, IFIT3, IFITM1, IFITM2, IFITM3, IFNGR2, IGF1, IGF1R, IGF2, IGFBP2, IGFBP3, IGFBP4, IGFBP5, IGFBP6, IGFBP7, IGSF1, IKBKE, IKZF1, IKZF3, IL10RA, IL16, IL17RD, IL1B, IL1R1, IL1RN, IL21R, IL27RA, IL2RG, IL32, IL3RA, IL4I1, IL6, IL6ST, IL7R, ILF2, ILF3, INF2, INHBA, INPP4B, INPP5J, INSIG1, INSR, IQANK1, IQGAP3, IRAK1, IRF1, IRF2BPL, IRF4, IRF6, IRF7, IRF8, IRF9, IRX1, IRX2, IRX3, IRX5, ISG15, ISG20, ISLR, ISM1, ITGA10, ITGA11, ITGA2, ITGA3, ITGA4, ITGA5, ITGA6, ITGA7, ITGAX, ITGB1, ITGB2, ITGB4, ITGB6, ITGB8, ITGBL1, ITIH5, ITK, ITM2B, ITM2C, ITPKC, ITPR1, ITPR2, ITPRID2, JAG1, JAG2, JAK3, JCHAIN, JPH2, JPT1, JTB, JUN, JUNB, JUND, JUP, KCNC3, KCNE4, KCNK3, KCNK5, KCNMA1, KCNMB1, KCNN4, KCNQ3, KCTD12, KCTD14, KCTD3, KDELR2, KDM4B, KHDRBS3, KHSRP, KIAA1217, KIAA1755, KIF12, KIF1A, KIFC2, KIT, KLF2, KLF4, KLF5, KLF6, KLF9, KLHDC7B, KLHL29, KLHL31, KLHL41, KLHL5, KLHL6, KLK10, KLK7, KLRG1, KPNA2, KRT14, KRT15, KRT16, KRT17, KRT18, KRT19, KRT23, KRT5, KRT6B, KRT7, KRT8, KRT81, KTN1, KYNU, LAD1, LAMA1, LAMA2, LAMA3, LAMA4, LAMA5, LAMB1, LAMB3, LAMC2, LAMP1, LAMP2, LAMP3, LAP3, LAPTM4B, LAPTM5, LBH, LBP, LCK, LCN2, LCP1, LDAF1, LDB3, LDHB, LDLRAD3, LDOC1, LEF1, LENG8, LEPR, LGALS1, LGALS2, LGALS3, LGALS3BP, LGMN, LGR4, LGR5, LGR6, LIFR, LIMA1, LIMCH1, LIMD2, LIME1, LIN7A, LIPA, LITAF, LLGL2, LMCD1, LMNA, LMNB2, LMO4, LMOD1, LMX1B, LNPEP, LOC102724197, LOX, LOXL1, LOXL4, LPAR3, LPCAT1, LPIN1, LPL, LPXN, LRATD2, LRIG1, LRP1, LRP2, LRRC15, LRRC26, LRRC39, LRRC59, LRRC8D, LRRN2, LSAMP, LSM4, LSP1, LSR, LST1, LTAP1, LTB, LTBP1, LTBP2, LTBP4, LTF, LUC7L2, LUC7L3, LUM, LURAP1L, LY6D, LY6E, LY6K, LYPD5, LYPLA1, LYVE1, LYZ, MACC1, MACROD1, MAF, MAF1, MAFB, MAFF, MAGED1, MAGED2, MAGOH, MAL2, MAMDC2, MAN1A1, MAN2B1, MAOA, MAOB, MAP2K6, MAP3K8, MAP4K1, MAP7, MAPK8IP2, MAPKAPK2, MAPT, MARCKS, MARCKSL1, MAST4, MAT2A, MATN2, MATN3, MB, MBNL1, MBOAT1, MBTPS1, MCAM, MCCC2, MCL1, MCM2, MCM4, MCM7, MCOLN2, MDFI, MDK, MED13L, MEDAG, MEGF6, MELK, MELTF, MESP1, METRNL, MEX3A, MFAP2, MFAP3L, MFAP4, MFAP5, MFGE8, MFNG, MFSD11, MGAM2, MGAT4B, MGP, MGST1, MIA, MICAL2, MIF, MIMS2, MKI67, MKX, MLEC, MLF2, MLLT11, MLPH, MME, MMP11, MMP14, MMP19, MMP2, MMP3, MMP7, MMP9, MMRN1, MNMIP1, MOCS1, MOK, MORF4L2, MOXD1, MPEG1, MPZ, MPZL1, MRC2, MRFAP1L1, MS4A1, MS4A6A, MS4A7, MSI2, MSLN, MSMB, MSN, MSR1, MSX2, MT1B, MT1E, MT1G, MT1M, MT1X, MT2A, MTCL1, MTSS1, MTSS2, MUC1, MUC16, MUC5B, MUCL1, MUSTN1, MVD, MVK, MX1, MX2, MXRA5, MXRA8, MYADM, MYB, MYBL2, MYBPC1, MYC, MYEF2, MYEOV, MYH11, MYH14, MYH9, MYL11, MYL12A, MYL12B, MYL3, MYL6, MYL6B, MYL9, MYLK, MYO1B, MYO1G, MYOF, MYOM1, MYOM3, MYOZ1, MYOZ2, MZB1, N4BP2L2, N4BP3, NABP1, NAMPT, NANOS1, NAV2, NBL1, NCALD, NCCRP1, NCEH1, NCKAP1L, NCKAP5, NCOA7, NCSTN, NDRG1, NDRG2, NDUFA1, NDUFAF8, NDUFB2, NDUFB9, NDUFS5, NDUFS6, NEB, NEBL, NECTIN1, NECTIN2, NECTIN4, NEDD4L, NEK10, NELL2, NES, NET1, NFASC, NFATC2, NFE2L1, NFIB, NFIC, NFIX, NFKB1, NFKB2, NFKBIA, NFKBID, NHERF1, NHP2, NHSL3, NIBAN1, NIBAN3, NINJ1, NKD2, NLRP1, NLRP2, NME1, NME2, NME3, NME4, NNMT, NOL4L, NOL7, NOM1, NOMO1, NONO, NOP53, NOS1AP, NOTCH3, NPAS2, NPC2, NPDC1, NPEPPS, NPNT, NPY1R, NQO1, NR2F1, NR4A1, NR4A2, NR4A3, NRARP, NRG1, NRIP1, NSMF, NTF4, NTN4, NTRK2, NTRK3, NUCKS1, NUCLEOLIN, NUDT21, NUDT5, NUMA1, NUP210, NUPR1, NUTF2, NXPH4, OAS1, OAS2, OAS3, OASL, OAT, OAZ1, OBP2B, OBSCN, OBSL1, OCA2, OCLN, OGFRL1, OGN, OGT, OLFM1, OLFML2B, OLR1, OPTN, OSER1, OSTC, OSTF1, OTX1, OVOL2, OXTR, P2RY14, P4HB, PABPC1L, PACS2, PADI2, PAM, PAPSS1, PAQR6, PARD6B, PARK7, PARP14, PARP15, PARP8, PARVG, PATJ, PAX5, PAXBP1, PBX1, PCBP2, PCGF2, PCMTD1, PCNA, PCOLCE, PCOLCE2, PCP4, PDCD4, PDCD5, PDCD6, PDE1C, PDE3B, PDE8B, PDE9A, PDGFA, PDGFRA, PDGFRB, PDIA4, PDIA6, PDK4, PDLIM3, PDLIM4, PDLIM5, PDLIM7, PDXDC1, PDZK1IP1, PEA15, PEBP1, PECAM1, PEG10, PEG3, PER1, PERP, PEX11G, PFDN5, PFKFB3, PFKM, PFN1, PFN2, PGAM1, PGAM4, PGD, PGF, PGGHG, PGK1, PGRMC1, PHB2, PHGDH, PHLDA1, PHLDB2, PHRF1, PI15, PI16, PIEZO2, PIK3IP1, PIK3R1, PILRB, PIM1, PIM2, PITPNA, PKIA, PKIB, PKM, PKN1, PKP1, PKP3, PLA2G2A, PLA2G2D, PLA2R1, PLAAT3, PLAC8, PLAC9, PLAT, PLAU, PLAUR, PLD4, PLEC, PLEK, PLEKHB1, PLEKHF2, PLEKHH1, PLEKHO1, PLGRKT, PLIN1, PLIN4, PLK1, PLK2, PLN, PLOD2, PLOD3, PLPP2, PLS3, PLSCR1, PLTP, PLXDC2, PLXNA3, PLXNB1, PLXNB2, PMEPA1, PNOC, PNP, PNPLA2, PNPLA3, PNRC1, PODN, POR, POSTN, POTEE, POTEF, POTEH, POTEI, POU2AF1, POU2F2, PPA1, PPDPF, PPIA, PPIAL4A, PPIB, PPIF, PPP1R13L, PPP1R14A, PPP1R14B, PPP1R14C, PPP1R15A, PPP1R15B, PPP1R16B, PPP1R18, PPP1R1A, PPP1R1B, PPP1R27, PPP2R5C, PRAME, PRDM1, PRDX1, PRDX2, PRDX3, PRDX6, PRELID3B, PREX1, PRKACB, PRKAR1A, PRKCB, PRLR, PRMT1, PROM1, PROM2, PROX1, PRR15L, PRRC2C, PRRX1, PRSS21, PRSS23, PRSS8, PSAP, PSD4, PSMA4, PSMA7, PSMB10, PSMB2, PSMB4, PSMB5, PSMB7, PSMD2, PSMD4, PSMD8, PSME1, PSME2, PSMG3, PTBP3, PTGDS, PTGIS, PTGS1, PTK2, PTK2B, PTMS, PTN, PTP4A3, PTPN1, PTPN14, PTPN6, PTPN7, PTPRC, PTPRF, PTPRT, PUF60, PUM3, PXDN, PYCARD, PYDC1, PYGB, PYGM, QPCT, RAB11FIP1, RAB25, RAB5IF, RAC1, RAC2, RACK1, RAD21, RAD23B, RALGPS2, RAMP1, RAMP3, RANBP3L, RAP1A, RAP2C, RARG, RARRES1, RARRES2, RASA2, RASAL1, RASD1, RASEF, RASGRP1, RASGRP2, RASL10A, RASSF10, RASSF4, RASSF5, RBBP8, RBM11, RBM17, RBM24, RBM38, RBM42, RBP4, RBP5, RBPMS, RBPMS2, RCAN1, RCAN3, RCC2, RCN2, RCN3, RDH10, REEP5, RELL1, RELN, REPIN1, REPS2, RERG, RFTN1, RFX5, RGCC, RGL2, RGMA, RGS1, RGS10, RGS16, RGS19, RGS2, RGS5, RHEB, RHEX, RHOB, RHOF, RHOV, RHPN1, RHPN2, RIC3, RIGI, RIPK4, RIPOR2, RNASE1, RNF114, RNF150, RNF19A, RNF213, RNF39, RNPS1, ROBO1, ROMO1, ROPN1, ROPN1B, RPN1, RPN2, RRBP1, RRM2, RSAD2, RSL1D1, RSPO3, RTF2, RTKN, RTKN2, RTL8A, RUBCNL, RUNX1, RUNX3, S100A1, S100A10, S100A11, S100A13, S100A14, S100A16, S100A2, S100A4, S100A6, S100A8, S100A9, S100B, S100P, S1PR4, SAA1, SAA2, SACK1F, SACK1H, SAMD5, SAMD9L, SARAF, SASH3, SAT1, SATB1, SBSPON, SCARB1, SCCPDH, SCD, SCG2, SCGB1D2, SCIMP, SCNN1A, SCRIB, SCUBE2, SCUBE3, SDC1, SDC4, SDK2, SEC11C, SEC13, SEC23IP, SEC24D, SEC61G, SEL1L3, SELE, SELENBP1, SELENOM, SELENOP, SELL, SELPLG, SEM1, SEMA3C, SEMA4C, SEMA4D, SEPHS1, SEPTIN1, SEPTIN6, SEPTIN8, SEPTIN9, SERBP1, SERF2, SERHL2, SERINC2, SERP1, SERPINA1, SERPINA3, SERPINE1, SERPINF1, SERPING1, SERPINH1, SET, SF3B2, SF3B3, SFN, SFRP1, SFRP2, SFRP4, SGCA, SGK1, SGK3, SGPP2, SH2D2A, SH2D3A, SH3BGR, SH3BGRL, SH3BGRL3, SH3GLB2, SH3YL1, SHANK2, SHB, SHISA2, SHISA4, SHISAL2A, SHROOM3, SIAH2, SIRPG, SIT1, SIVA1, SKAP1, SLA, SLA2, SLAMF6, SLC11A1, SLC12A2, SLC14A1, SLC19A2, SLC1A5, SLC22A3, SLC25A37, SLC25A4, SLC25A43, SLC25A5, SLC25A6, SLC2A1, SLC2A6, SLC34A2, SLC38A1, SLC39A1, SLC39A11, SLC39A6, SLC40A1, SLC41A1, SLC44A2, SLC44A4, SLC4A11, SLC4A7, SLC52A2, SLC5A1, SLC5A6, SLC60A1, SLC6A14, SLC71A2, SLCO2A1, SLCO3A1, SLIT3, SLMAP, SLPI, SMAD7, SMAP2, SMARCA2, SMCHD1, SMCO3, SMG5, SMOC2, SMOX, SNAI2, SNCG, SNN, SNORC, SNRNP70, SNRPB, SNRPD1, SNRPD2, SNX1, SNX20, SNX22, SNX5, SOCS1, SOCS2, SOCS3, SOD1, SOD2, SOD3, SORBS2, SOX10, SOX4, SOX6, SOX8, SOX9, SP140, SPARC, SPARCL1, SPATA20, SPATA21, SPDEF, SPEG, SPHK1, SPI1, SPIB, SPINT1, SPINT2, SPOCK2, SPON1, SPON2, SPP1, SPRY1, SPRY2, SPTB, SQLE, SQOR, SQSTM1, SRGN, SRP19, SRPX, SRRT, SRSF11, SRSF2, SRSF3, SRSF5, SSBP1, SSC5D, SSH2, SSR2, SSR4, SSU72, ST13, ST14, ST3GAL4, ST6GALNAC2, ST6GALNAC5, STAB1, STAB2, STAC2, STAC3, STAP1, STARD10, STAT1, STAT3, STAT5A, STC2, STEAP3, STING1, STK17B, STK26, STK38L, STMN1, STXBP2, SUB1, SUCLG1, SULF1, SULF2, SUMO2, SUMO3, SUSD3, SUSD4, SUSD5, SVEP1, SVIL, SYNE1, SYNE2, SYNE4, SYNGR2, SYNM, SYNPO2, SYT7, SYT8, SYTL1, SYTL4, TACC1, TACSTD2, TAF10, TAFA5, TAGAP, TAGLN, TAGLN2, TAMALIN, TAP1, TAP2, TAPBP, TARBP1, TARS1, TAT, TBC1D10C, TBC1D24, TBC1D4, TBC1D9, TBX1, TBX3, TC2N, TCAP, TCEA3, TCEAL1, TCEAL6, TCF7, TCF7L1, TCIM, TDRD7, TENT5C, TFAP2A, TFAP2C, TFCP2L1, TFDP1, TFF3, TFPI, TFRC, TGFA, TGFB1, TGFB2, TGFBI, TGFBR1, TGFBR2, TGFBR3, TGIF1, TGM2, THBS1, THBS2, THBS4, THEMIS2, THSD4, THUMPD1, THY1, TIGIT, TIMP1, TIMP2, TIMP3, TINAGL1, TIPARP, TJP2, TK1, TLE2, TLR10, TM4SF1, TM9SF3, TMA7, TMC6, TMC8, TMED2, TMED3, TMED9, TMEM101, TMEM119, TMEM123, TMEM156, TMEM158, TMEM238, TMEM258, TMEM263, TMEM79, TMPRSS2, TMSB10, TMSB4X, TNC, TNF, TNFAIP2, TNFAIP3, TNFAIP6, TNFAIP8, TNFRSF11B, TNFRSF12A, TNFRSF13B, TNFRSF21, TNFSF10, TNFSF15, TNK2, TNN, TNNC1, TNNC2, TNNI1, TNNI2, TNNT1, TNNT3, TNS1, TNS4, TNXB, TOB1, TOM1L1, TOMM40, TOMM5, TOMM7, TOP2A, TP53INP1, TP63, TPD52, TPD52L1, TPGS2, TPM1, TPM2, TPM4, TPPP3, TPRG1, TPSAB1, TPSB2, TPX2, TRADD, TRAF1, TRAF2, TRAF3IP3, TRAF4, TRAT1, TRIB1, TRIM2, TRIM22, TRIM28, TRIM29, TRIM47, TRIM63, TRIP6, TRPM4, TRPS1, TRPV4, TSC22D1, TSC22D3, TSHZ2, TSKU, TSPAN1, TSPAN13, TSPAN7, TSPOAP1, TTC3, TTC39A, TTC39C, TTN, TTYH1, TTYH2, TUBA1C, TUBA4A, TUBB, TUBB3, TUBB4B, TUFM, TUFT1, TWIST1, TXK, TXLNB, TXNDC5, TXNIP, TXNL4A, TYK2, TYMP, TYMS, TYROBP, UBA2, UBA52, UBAP2L, UBB, UBC, UBD, UBE2C, UBE2I, UBE2Q1, UBE2S, UBQLN4, UBXN6, UCHL1, UCP2, UGCG, UGDH, UGP2, UHRF2, UQCC3, UQCRH, UQCRQ, USP1, USP18, USP31, USP32, USP36, VAMP8, VASH1, VAT1L, VAV1, VAV2, VAV3, VCAM1, VCAN, VDAC1, VEGFA, VEGFD, VEZF1, VGLL4, VIM, VIPR1, VLDLR, VMP1, VOPP1, VPS51, VSIG4, VTCN1, VWF, VXN, WARS1, WDFY4, WFDC2, WIPF1, WNK2, WNK4, WNT5A, WTIP, WWC1, WWP2, XAF1, XBP1, XDH, XKR4, XRCC6, YBX3, YPEL5, YWHAG, YWHAQ, YWHAZ, ZAP70, ZBTB16, ZC3H12D, ZDHHC11, ZDHHC9, ZFAND5, ZFP36, ZFP36L1, ZFP36L2, ZG16B, ZIM2, ZMIZ2, ZNF106, ZNF331, ZNF385D, ZNF532, ZNF552, ZNF587, ZNF587B, ZNF664, ZNF689, ZNF703, ZNF707, ZNF83, ZNF91, ZRANB2
Column: 41467_2026_74125_MOESM12_ESM.xlsx-Sheet1-Supplementary_Data_10

Paper: PMC13408813
